Paper: PMC11512102 (part 2 of 5)
Gene lists read by software from the paper's tables and supplementary files (Rummagene). Names were converted to human gene symbols, whatever the organism studied; row order is not kept.

Column: dmm-17-052000-TableS1.xlsx-v7-static-Human_ENSEMBL_ID
Genes (1935): TMEM231 UQCRC2 SPTAN1 RRAD RPL4 SLC39A10 HAUS3 CSNK2A2 H2BC4 PRKN DYRK3 CEP164 CATSPER1 ATP2A3 AMBRA1 MCM4 CNGB1 EIF5A CHD4 GNAI3 MIB1 AJAP1 AWAT1 PRICKLE1 RRP7A CABYR PRICKLE3 VANGL2 CRIP1 CCT2 PROSER3 CATSPER4 PARD6A TGFB1 PTPN13 KATNAL2 NUDCD3 ANO2 VDAC3 U2SURP LRRC71 EPB41L3 ARHGAP18 GPX4 ULK4 PCM1 ENKUR CEMIP2 PCDHGA6 CSNK2A1 TUBA1A WDPCP GALR2 CKAP5 AIPL1 ENKD1 BBS10 CTTN HSPA5 CCR6 CNRIP1 ANXA5 RSPH10B2 TXNDC8 UBE2B CCDC112 ADH5 ZNRD2 WDR3 PRDX5 ERGIC1 DARS1 CNGA3 PFN2 GMPPB GSK3A DSG2 HAUS7 NUF2 NEK3 IFIT1 SUFU MOS ARL6 MORN2 WBP2 NEK9 SLC9C1 KCNH3 VWA3B PLEKHB1 PARG AKAP14 DPH2 RAD23B DNAH6 SLC17A8 CATSPERZ SLC25A3 OPN4 CCDC63 SPICE1 CCP110 RRP12 HPD GOLGA3 CD36 CSTF3 FLNA RRAS ATR GLG1 EIF2S2 CCDC22 TBX1 TUBB2B RAPGEF2 CNGA2 TULP4 CDS1 EPB41L2 LGALS3 ALS2 PQBP1 PAFAH1B1 CRYM TPT1 CDH16 DRC2 SARS1 PPP2R1A RTTN WDR19 BRCA1 CFAP96 DRD1 CEP95 TCEA2 PODXL PGAM4 MPC2 RETREG1 PDE1C GRK4 SLC75A1 CAPSL CCDC68 PDE6B P2RY14 RPGR TGFBR1 CABS1 NUP214 PAM NDRG1 SNAP29 HGS CETN3 RAB11FIP3 BTF3 STOML2 PPP4R4 CIMAP1A FAAH TTC21A TMEM216 WBP2NL CAMK2D EIPR1 FAM114A2 SNX9 PRDX3 SPTLC1 EDC4 CCT6A SPATA6 PPIL6 RNF34 HAUS5 SELENOT DPYSL2 CFAP53 MAP1A PYCR2 ACTR3 FSIP2 LRGUK CD151 NEK10 TTLL1 PARP2 STK11 RFX4 TAS2R46 GRXCR1 CST11 CFAP97 PPEF2 CIP2A NIN PDE6A TUBA3D PIK3R4 CCDC89 EXOC3 CFAP46 LRRC72 DYNLL2 RNF38 PSRC1 KIF1B EIF4G1 AKT1 DZIP1 WDR62 EVC2 OGG1 TKT TPD52 SUGP2 AHI1 FSD1L SENP3 OSBPL1A TULP2 USH1G KLC3 IFT22 FOXN4 NEDD9 CROCC RIPOR2 RPGRIP1L HUWE1 CFAP95 IPO7 GLB1L2 TTK TUBD1 CFAP58 RPS7 HAUS1 PLCE1 DLD CCDC74B COPS8 CYFIP2 DYNLT1 SREBF1 SCAPER DYNC1LI1 LAMA5 CIBAR1 NME1 CFAP70 NME7 CATSPERE TM9SF3 SLCO4C1 DCLK1 BLOC1S2 ANKS3 CFAP61 CFAP47 RSPH10B NUP37 DYDC1 IFT38 PPP6R3 TRIT1 TXNDC15 PPP2CA CEP295NL ORC1 PRKAR1A GNAI2 NEURL1 SNX10 NAXE KIF11 HSD17B4 IQCH ORC2 NT5C3A SGPL1 SEC23B MYO6 CCDC61 PKD2L1 CTXN1 DHRS3 ODAD2 NOTO AMT MORN5 KCNJ13 NEK8 TAS2R4 WDR47 ENO2 KIF24 CRHR2 FANK1 FGFR3 PSMD2 IPO5 AKAP7 PAQR3 CNP CEP350 CEP57 TRAF5 SMPD2 DYDC2 RSPH1 CRNKL1 FSCB SAXO2 CD99L2 B9D1 CHD5 SURF4 RAB29 RAB18 IFT56 UNC119B CATSPERD SLC26A6 TNPO1 CEP78 HSPA2 RANGAP1 MYO7A EXOC5 ULK3 MYG1 WASF3 NOTCH1 ARHGEF18 RPS13 MACIR SLC27A2 DDX3X SKP1 TRIM32 ODF2 NME3 MAP2K1 B4GALT1 GLIS3 ALDOC AGR3 OPN5 KIF5A MYH9 MIPEP PHB1 ARR3 DBT PPP1R16A CFAP43 CFAP210 PSMD1 DNAJA4 CDK5RAP2 DNAJB13 CFAP69 WNK4 USP36 LRRC49 KCNH1 TBC1D32 EFTUD2 CNN3 AFG3L2 CLEC7A DNAH10 EIF2S1 RILP MYB N4BP1 MYOC CCDC172 ARHGAP1 INPP5E CFAP73 NTPCR ADGB EZR SLC2A2 WWTR1 YPEL1 ASRGL1 TSPAN8 MYH10 CATSPER2 FAIM CNOT9 FUZ MX1 ABHD2 RAB34 PACRG PCGF5 RP1 KIF6 NRDC RCAN2 SPAG16 SEC22B PPP2CB NASP BAG4 ACTR1B RAB11A CCNO LRBA CUL7 TACR2 DYNLL1 EIF4H WDR48 EHD3 FAM161A DYNC2LI1 CBS NEK4 TUBGCP4 GSTM3 CEP97 ARL2BP VIM CEP19 GUCY1A2 TSC2 GNA11 PIGS ATG16L1 FYN MAL RAB8A GNAT1 ADAMTS16 MYO5B SPATA13 TUB DRC9 EIF5B KIF3B DNAH14 TMED7 PEX6 GARS1 PHLPP2 SYNCRIP SORBS3 GLIPR2 MACROH2A1 IGBP1 CDKN2B PSME1 UBA6 TMEM43 NUAK1 LYZ SRA1 CLCN4 PRIM2 TESK1 ANPEP KIF27 SLC12A2 CAPZA1 ODAD3 SERBP1 EXOC4 TUBB4A LRRC59 TOM1 CHPT1 TPM3 POLR3B WDR11 PDAP1 PRICKLE2 HK1 PAXIP1 GUCA1C GBF1 RPS9 CNGA1 FXYD5 UBR4 ROPN1L PPP1R2 DNAH7 ANKRD42 USP8 CRX DSTN CFAP126 THOP1 CATSPER3 RRM1 NUDCD1 TCTN1 ANO1 CKAP2 COG4 CDKN1A HSPD1 UBC ETFB ZNF423 SLF1 TMEM80 FBXO15 DMAC2L GMNC SPAG6 UQCRFS1 PKD2 SUCLG1 PSMA7 PPP2R3C YWHAQ NCALD AURKA TMEM218 PTGS2 ALDH18A1 NUMB ATP4A CPLANE2 CCDC180 MCAM PABPC1L BKGD NCK2 DNAJA1 FOCAD NSFL1C DNAH17 MLEC ODF1 LCP1 CAPG IDE MAPRE3 VPS4A GPR88 ABITRAM PRPF8 USP14 ANXA3 SEPTIN12 TUBA3E ALDH1A1 SLIRP ABCG2 FSIP1 PNPLA4 RHO UBR5 CCT3 PGD RABL2A HACD3 ONECUT1 ENAH LZTFL1 PDC CALML4 PSMD5 CERKL ATP8A1 NPY2R KISS1R SLC12A8 LIMK2 CTSZ LMAN1 CRMP1 RSPH6A ANAPC2 PPP1CB DYNC1H1 COMT CUL1 CRYL1 PDE4C UBA1 GPD2 ACADSB RPS14 WDR31 MAPK3 PDZD7 HSPB1 SEC63 DYNLRB1 PTPDC1 TCP1 GET3 TSPEAR BARD1 RPL7 NUP35 HMGB2 ADAMTS9 WRAP73 GSTA1 EPS15L1 TMEM232 NPM1 PRKAG2 ANXA4 EIF2A RPL21 XPO1 PAX8 CORO1B CCDC17 PPM1E OR2Z1 GPR157 RP1L1 USP9X PGK2 TMEM237 OPN1MW2 CELSR3 ZFP36L1 TOGARAM2 TEKT3 SPACA9 CABCOCO1 UGP2 PEBP1 PPP1CC KIT ANXA11 DNAAF5 CEP104 GGT7 CATSPERG DIO1 CUL2 CSNK1A1 MCIDAS PTGES3 OSR1 RAB11FIP4 CFAP161 ADCY5 PSKH1 NT5C2 CFAP206 TUBGCP6 ABRAXAS2 AKAP4 CYS1 CEP170 HSPA4 RSPH4A GUCA1A WDR5 PRR29 GFY RPL12 LANCL2 CCDC77 DZANK1 DRC5 RAN IST1 CCSAP ATP6V1C1 PIGK DNAJC12 STIL MCM8 PTPRQ CLTC PPP1R36 FMO5 CFAP45 NUDT16L1 DYNC2I1 CEP83 KCNF1 SCLT1 B9D2 WDR54 MACF1 DSC2 UBXN10 CCDC14 RAPSN SH3GL1 SLK ANKRD26 ENTR1 KDM1A HNRNPLL TTLL7 KPNB1 HHIP RTN4 IQCE APP C16orf46 LRRC8E MKS1 PPARA CFAP36 IFT43 CEP126 EIF3B STUB1 PARVA CDK11A HKDC1 KCNRG LMO1 PSMC5 KIAA0586 POC1B PKHD1 H2BC15 NRXN1 ADPGK ADCY6 STX8 ELAPOR1 ZC2HC1A TPI1 KIFC1 PRPH SEPTIN11 HTR1B SUB1 PIK3C2A CFAP52 EEF1G KIF9 DNAAF19 TTLL8 PIP IFIT3 TBC1D31 TTC6 DRC8 ASNS TULP1 BPIFA1 DNALI1 AGBL5 EIF4B PROM2 FSD1 COMTD1 DDX5 RFC4 ANK3 PRKACG HNF1A RO60 DNAH9 LSM2 UBQLN1 FNBP1L MYCBP2 TACR1 LPP KTN1 EFHC2 DVL3 VMO1 KIF14 KCTD10 LRRC23 WDR38 KARS1 MZT2A DCTN1 CILK1 TCTN3 HSD11B1 EXOC6B HADHA ARL2 CYB5D1 RAB17 TSG101 PAQR5 SRRT MAP1LC3B ACADM AQP5 GAPDH CFAP20 ATP6V0D1 KCNMB2 LCLAT1 GLUL ERICH5 CCNQ CCDC15 RIBC2 EFCAB7 EEF1A1 NEK2 ALMS1 TP73 MYCBPAP PRPH2 DIAPH1 GLI3 CATIP CEP192 CHD6 LAP3 ABLIM1 HAUS4 PLSCR1 STK10 RAPGEF3 ETFA STRADB CCDC170 TARS1 RPSA BBS9 RRAGD DRC7 MAS1 RAB1B HARS1 ARHGAP36 MAD2L1 ZNF474 DUSP14 BBS2 PHGDH CNGB3 TCTN2 YIF1B MDH1B COPB2 CD55 SPA17 EIF4A1 EVC STK39 PROM1 LYZL4 CCDC183 TEX9 PARD3 RAB27A XPNPEP3 HIF1A ATP6V1B1 MAPT SEC61A2 HSPA8 GOSR2 CES1 TMC5 PDLIM5 HYAL3 HIPK1 LRRC56 ALCAM ASAP1 DHX9 CRYAB ACTN1 PSEN1 STAT3 CDHR1 PLK4 SIAH2 HSPA9 CEP152 PALLD MTOR USH1C POC1A STOML3 CALCR DNMBP CNOT10 ARPP19 MERTK CCDC146 STRC PTPN11 GLRX3 HSP90AB1 HTR6 PRKAR1B ATG14 ANXA6 BBS4 DYNLRB2 POR AP3M2 SHH G3BP1 PCDHB15 MTHFD1 TPPP2 ACTR1A CEP55 CEP290 SF3B2 TRAPPC9 PCDH15 KIF3C ECPAS CFAP300 SPATC1 SEPTIN7 SMAD3 RTCB MMAB CP TOX3 JPT2 IFT140 CDC14A TMEM107 LUZP1 SF3A1 P4HA1 MAP2 ACTC1 INVS POMK CDKL5 OR51M1 WNK1 RNF26 RABEP2 GSTO1 SEC23A DNAI3 CEP76 PRKACB DNAAF8 CPD MED31 CFAP77 ADCY10 IGF1R NEK1 PIK3CG PGK1 CFAP65 RBM3 MAPKAP1 EEF2 UNC119 RITA1 EFCAB10 H2AC18 DRD2 CC2D2A NUP98 CLTB CACNA1F CFAP410 ZAP70 TSNAXIP1 KIF17 CCDC181 NHERF1 CIMAP1B SFI1 TACR3 KIF13B NUDT21 CAPN2 ENPP5 IMPDH2 DNAI4 CIMAP3 CCT7 CFAP418 DCTN3 DNAH11 PRDX1 ACTB IFT88 SUSD2 MXI1 CSE1L TTLL9 CDC27 HSPH1 SNAP25 JADE1 TCF4 YWHAZ RP2 SELENBP1 TOGARAM1 CEP120 VCL RGS9BP HDAC6 CALU EFCAB6 GRK7 SNRNP200 SKA3 SQSTM1 IFT81 SLC2A1 CFAP251 ADCK5 JHY FAHD1 DHX40 RAB21 RAB15 PFN1 ATP5F1A DNAAF4 GPR161 ZMYND12 TTC23 CDK10 CRB3 DNAL1 PKP3 EPHX1 SLC4A8 LRRC8B C22orf23 TOM1L2 GSN CPNE3 EVI2A KCNJ16 CFAP276 ATP2B4 DAB2IP KATNAL1 ZIC2 TTC8 NINL ABCC4 HYLS1 PLCB4 BIRC5 PACSIN1 WDR6 CD9 CEP20 CDC14B SMC3 ATG3 PTGR2 C21orf58 CDV3 TSSK1B CDK20 IQUB NFE2L2 EBNA1BP2 CHCHD2 PKD1 AKNA ADSS2 MYO5A SNTN SLC9B2 PYCR3 STK38L PACSIN2 KDM3A CCDC60 SEPTIN6 UBE4B MOGS ABHD6 PDE6D GUK1 CNTRL DNHD1 FBXL13 LSM5 IFT80 PPP1R14C TMEM70 CDC5L ISYNA1 SEC23IP CFAP99 CAPS XPO7 ERICH3 GNB5 KIAA1549 KCTD17 PRAF2 PSMD11 PKM LRRC46 HNF1B TXNL1 RAB28 LRRC73 SHANK2 PPIA DDX6 DHX30 SLC22A4 UGDH MST1 CDKN1B TUBA1C ACAT1 VPS37B CAPZB MID1 SAXO1 GNAQ CEP70 GMPR POC5 RACGAP1 PTCH1 TUBB3 NUP93 TBCCD1 VHL SEC24B GUCY2D C11orf16 TENT5C ARFGEF1 TAPT1 PHTF1 INHA DRC4 APMAP PCARE PHYHD1 CBY1 USP39 CNGA4 WDR5B PBK TMEM141 NPHP1 IQCB1 CDHR3 CDC20B SDCCAG8 KCNAB2 CSNK1D USP2 FBXW9 ARF6 CIMIP2C CYLD DCDC2 STK33 PRNP GRK2 DVL1 PSMD3 TBCC SLC9B1 ACOT9 YTHDF3 INTU ASPH IFT20 DCXR EHD1 USP19 SMO ARFGEF2 NME8 TUBA1B PFKP OSBPL6 GUCA2B FHDC1 PKHD1L1 TP53BP1 TEKT4 RUVBL2 LOC128706665 KRT13 APOBEC4 TUBB2A LRRC34 CENPF DNAAF10 DMD POMGNT1 WDR35 MT3 GCN1 RBKS ANLN GNAL RIPK1 ATF3 KIAA0319 PIERCE1 NDUFA10 CCDC78 ANXA1 AKAP3 SKA2 RPL18 WDR90 TCP11 RER1 ATP8A2 KIF23 P4HB HSP90B1 VWA5A AK1 RFX7 RAB3IL1 DNAH3 CCDC50 ERP44 ACE2 RARS1 LRP3 CFAP221 WASF1 DAW1 CTDSP1 GNAT2 PSEN2 RILPL1 CCT8 ARIH1 ADCY3 CCDC40 ENDOU PAICS QRFPR CYRIB DDX59 NOAZFP PKIG ZMYND10 FAM81A SH3GLB1 DRD5 TMX2 GALR3 NR1H4 LRRC18 CPAP YWHAG GNAT3 RAB23 GNB1L EFCAB12 NUP62 OXCT2 CLIP1 MAGI2 PTK7 MYRIP TUBE1 TIGAR MAP4 GCDH CSTPP1 GDF5 TTLL6 C6orf118 GPC1 IFT70B TUBB4B ERBIN CEP162 TEKT2 NEDD1 QDPR LRRC43 PSMA6 CEP63 DNAH8 ARL13B HAUS6 LRRC20 CCT5 IDI1 TMEM67 RSPH3 LDHC EPB41 OPN3 CLBA1 PRMT5 RCSD1 JAZF1 LZIC ARIH2 MTTP GPR22 TEX26 RIIAD1 CCNA1 RGS9 IFT57 KLC1 PTGS1 AK2 TACC2 TPGS1 IFT54 LCP2 AGBL4 NCLN GSTA2 SRGAP3 MAP1B OGDH TTLL3 CLPX KNCN CKAP2L RAB35 CBX5 KIFAP3 CAD BBIP1 TACC1 DNAAF11 DCTN2 SSNA1 RAB36 CFAP90 LCAT CDK1 TRIM59 ACTL7A RIBC1 LIN54 NUTF2 TOPORS HABP2 SALL1 IFT27 SPAST ALPK1 ARHGAP5 CEP43 IFT25 MROH2B IGF1 EEF1B2 CEP89 GNGT1 AXL PRKAB2 EPS8L2 IFT74 PIN1 RAB3IP ECHS1 ZC2HC1C KIAA1217 DYRK2 USH2A NR1D1 HAVCR1 ACTR2 MLF1 GRK1 ATG12 MPHOSPH9 LRRC51 RSPH14 GPR83 TRRAP RUSF1 DNAI7 TMEM17 KIZ MOK DPCD ACTR10 TPPP3 PAK2 EIF2D DAAM1 TBX3 HAUS8 COQ10A PPP4C FLCN PRPF38A CFAP263 ACLY MRPL4 LASP1 CFL1 SPTBN5 CLIC6 TRIP11 DNAH1 CTNNA1 DYNC2H1 STK36 CFAP54 SLC47A2 RRH CHP1 DDX21 RFX3 TSC22D4 PPP5C CLGN BLOC1S6 ABCA4 TRPV4 CELSR2 SCYL1 KIF5B PLK1 CD82 SAG GOLGB1 PRKCB CFAP119 ANP32E SHROOM3 FAM216B KCNJ10 BAG3 TULP3 MNS1 HOATZ DPY30 FOXP1 ADGRV1 TUBG1 CYP4B1 CDC42 CHMP4B DNM1L SGPP1 ELOVL4 CAPS2 MAPRE1 FAM229B MAP1LC3A SRI TUBA4A TGFBR2 ROPN1 SYNE2 RPS19 AVIL GLI1 CEP250 TUBGCP2 YAP1 GPR173 BBS12 DNAAF2 KIF3A PHC1 WHRN NEDD4L OSCP1 CNTROB VCP CLASP1 TTC17 PCNT DRC3 CPLANE1 MEIG1 ATOH1 HSD17B12 LCA5 VPS35 PRKAR2A DIXDC1 MAK TMT1A FOXA2 EIF3L KIF7 LMNB1 EFHC1 SNCG LRWD1 NUP85 MYEF2 TAGLN2 SCRN3 OSBPL3 LRRK2 RAB7A PAWR FKBP5 STX3 CAT ONECUT2 LIMA1 CETN2 KIF19 ARL3 SEPTIN4 EVI5L ABLIM3 DDX1 DYNC1LI2 DNAH5 CTNNAL1 CAV1 EML1 IQCK RPL9 KRI1 STPG2 PPP1CA MS4A5 DNM2 XPO5 HSPBP1 NPHP4 TRIM3 DRC10 DNAH2 PTK2 APOO MYO3B HAP1 SPAG17 CRABP1 MAPKAPK5 RILPL2 MAN1C1 GOLGA5 CIMIP6 RUVBL1 SLC44A1 DNAH12 CASK WDR44 GPBAR1 TUSC3 RPL27 BBS5 NUDC PDIA3 ROPN1B UBA52 MCHR1 ADAMTS8 RFX2 DNAI2 TTC21B ODAD4 PIAS2 ANKS6 TMEM177 EFHB CSNK1E LRP2 DZIP1L ARMC9 SPAG4 PLCH1 NUP107 CFAP184 C7orf57 CCDC34 CFAP298 TRANK1 DRC1 SRSF7 MMP21 WRAP53 SEPTIN9 GSK3B ELMOD2 LOC128125822 CCDC66 SPART HSP90AA1 PTGER4 RSPH9 CYP2F1 CEP128 BBS7 TTF2 H2BC7 CCDC18 NRBP1 DNAI1 E2F4 FEZ1 PSMC2 ZBBX RPS12 AK7 ATP6V1A PLIN3 MARK4 KLHDC9 IFT46 FLACC1 PRCD GLI2 INPP5B SCCPDH HNRNPK IRS1 GLT8D1 GDI2 PTPN23 SEPTIN2 TAFAZZIN TRAPPC3 ANKMY2 USP21 MAP7D1 PNKP RGS22 SYNE1 BEST2 CNOT1 GAS2L2 SAXO6 EZH2 CDC20 DNAAF3 LRRK1 C2CD3 UMOD CIMIP1 G6PD MYCBP CCDC191 RGS14 CEP68 TSFM DYNLT4 OPN1LW GOLGA2 MAP9 VPS37C RBX1 RABL6 GET1 IFTAP QRSL1 ATXN10 MECR ATP6V0D2 LRP2BP PDHB SMAD2 CFAP44 RPL35 HTT DRC12 PPP1R9A AKAP9 FOXJ1 ATP2A2 GIT1 FSTL1 PA2G4 FBF1 DYNC1I2 MAPRE2 MED29 RANBP1 CCDC28B ABCE1 TCHP ATMIN CCDC88A MCRS1 ODAD1 PSMC1 IFT52 CLXN GNAS MAP6 TMEM138 SPATA18 DYNLT2B PIBF1 MAPK1 CEP131 EXOC6 NME5 CIAPIN1 PDE6G NPHP3 CALR LPAR3 ZNF365 AK8 OPN1MW FIGNL1 MINDY4 XIAP FASN CSPP1 DDAH1 CLDN2 NEURL4 CCT4 NUBP1 ARMC2 CFAP100 SPAG1 KIAA0753 CFAP92 RAD23A ACTN4 ARPC3 PDE4B CRK IDH1 MITD1 TPP2 SPATA7 MCM2 GSTP1 SLC25A10 CEP41 GUCY2F GPSM2 NDC80 RAB10 CFAP299 ST6GAL1 PIK3C3 RAB11B GLOD4 ANXA7 MARCHF7 WDR1 MYO1C TUBGCP5 SAXO4 PLA2G3 CHD7 RABL2B DRC11 ECRG4 CYP51A1 CBL HADH RALGAPA1 PFKM DCTN4 VPS45 TF OCRL CCDC39 PSPH STOX1 ATG7 DNAL4 IMMT PPP1R42 VAPB PPP1R7 SLC26A3 BBS1 CSNK1G1 NAPG CDH23 SSX2IP STK3 IFT70A ADAMTS20 SAV1 PRDX4 CTNND1 FKBP1A TEKT5 ELP4 PSMB5 MAP1S NBEA HSPA4L CD81 CEP135 CDC73 CAB39 SUMF2 ATP6V1D OPN1SW CFAP74 AK5 SLC25A31 RACK1 SPATA4 ARMC3 CAMK2A EGFR CFAP91 RGS3 TTLL11 DYNC2I2 PEF1 GPSM1 SLC2A13 DLEC1 TSGA10 DLG5 ASPM TSC1 ELMOD3 CLRN1 RABGAP1L SSTR3 PRSS16 AP2B1 CIB2 DNAAF6 ABCA13 SLC4A1 HAUS2 CFAP57 ARF4 GALNT11 NEK11 DRG2 TTC12 LRRC45 GNB1 DNAAF1 LRRC40 LAMB1 SNX17 KIF2A FAM149B1 EMC3 SPMIP6 NUP205 NPY5R SPATA17 SORD TXNDC9 USP33 C1orf53 ATG5 GORAB KATNIP TPRA1 NACA ROM1 NUBP2 NGFR CCDC81 BBOF1 FAM81B ZSCAN18 GPI TTLL5 ADAM17 TUBB6 CCDC47 PLS3 FTSJ3 RBM20 CTNNB1 TTLL4 DNAJB6 RPL10A STIP1 EPS15 DISC1 KPNA2 CSTB TRAPPC10 NUCLEOLIN PPM1L PRPF6 PABPC1 OFD1 RYR3 SPEF2 SASS6 ODF2L IFT122 CFAP157 PIH1D2 CETN1 KCNQ1 BLNK AP1M2 TEKT1 CCDC74A FKBP8 RPGRIP1 TTC29 IFT172 RPLP2 MORN3 PPID CIBAR2 KIF22 ARHGAP35 PKD1L1 EXTL2 MYO15A GUCA1B TTBK2 PLPP3 PIK3AP1 ATAT1 GABARAP SPEF1 SCNN1A MTCL1 PPP2R1B

Column: dmm-17-052000-TableS1.xlsx-v7-static-SysCilia-v1_Ensembl_ID
Genes (704): TMEM237 IFT140 SUCLG1 NIN RUVBL1 FAAH ADGRV1 HSD17B12 RARS1 DNAH11 ALMS1 DNALI1 DNAI3 BBS4 TTC8 CEP104 IFT70B ARF4 TXNL1 HYLS1 PSMA6 RSPH4A MLF1 CEP41 CCDC28B PDZD7 TRANK1 LRP2 SPATA7 SPAG6 ZFP36L1 CEP89 RAB1B UBA1 FOXP1 SLC2A13 NINL ATG12 DNAL1 ANLN CFAP57 CTSZ TUBGCP3 ECPAS RUSF1 DNAI7 STIP1 PDHB MMAB CRNKL1 MKKS AMT SUSD2 CCDC68 MED31 MORN2 PAM CLPX MYEF2 RABL2B TUBGCP2 RPL27 DNAAF19 CFAP44 CDK1 CRYAB USH1G CNGB1 B9D2 SLC25A3 CDC5L IFT122 IFT81 GPX4 TMEM216 SRSF7 IFT52 CFAP65 HSD17B4 VMO1 PPP1CA LIN54 MLEC STK36 DNAH10 TTLL3 CEP83 DYNC2I1 DNAI1 ORC1 UGDH TEKT1 ODAD3 TRAPPC10 STX3 ARL3 GUK1 AK1 SSNA1 DRC3 LRRC72 SPTLC1 KATNAL2 MAK NPHP4 RPGR DVL1 RPL12 HSPA5 RAN NGFR RP1 CFAP45 SCCPDH RABL2A PAFAH1B1 SPTAN1 IQUB KIF3C IFT43 CCDC18 TRIM32 CYB5D1 ACADM AFG3L2 TCTN1 COMTD1 OFD1 BLOC1S2 WDPCP GGT7 UQCRC2 INTU EVC2 LRRC23 UQCRFS1 CHD5 SASS6 TCF4 IQCH ZMYND12 GLIS2 RPS19 STK38L TUBB2B CAPZB CFAP126 NT5C2 TTK BPIFA1 SHH TUBB2A PPP1CC PARP2 JADE1 LCP1 UBC KIF7 PPP1R9A ATP6V1B1 NDC80 SPMIP6 CFAP74 ABCG2 PPP4C ROPN1L RAB18 DNAAF5 PDIA3 TMX2 DRC8 DNAH1 MRPL4 POC1A CCT5 PDE6D ERICH5 TCTN3 DLEC1 RACGAP1 GNAL NPHP1 LZIC CEP250 CFAP47 SARS1 TEKT2 TBC1D30 RPS9 USH1C ODAD1 DBT CC2D2A KIF9 CBY1 EFHC1 KIF3A TEKT3 RPS13 KIF19 FAM81B STIL SLCO4C1 IMMT EFHB SPTBN5 DPY30 CHD4 DRC2 RPS7 BBS7 ATP2A3 TMEM138 NUP107 SPAG17 IFT70A DYDC2 TSFM PARD3 IFT27 DRC5 C1orf53 CYP2F1 KIF11 VDAC3 PROM1 RAB11A KIF24 G6PD XPO1 USP19 PPM1L ECHS1 RP2 NDUFS1 CCDC146 RAB8A EEF1B2 POMK SEC63 PLCE1 DNAH5 TMEM177 NOTO PTPDC1 NEK8 SPATA4 HAP1 CEP63 GNB1L DPH2 HSP90AA1 ANK3 ACOT9 CNGA4 NUP85 CBS TMT1A CFAP100 STOML3 FEZ1 FAHD1 CNGA2 ANXA11 DRC11 RSPH3 PNKP DMAC2L PSMC2 SYNE2 CFAP58 CLIC6 CKAP5 ULK4 GLI3 TSC1 TMED7 INPP5E NUP37 NUP93 CFAP251 MED29 ODAD2 TF PACRG ORC2 RFX3 SPA17 USP14 CFAP96 CFAP70 ETFA MCRS1 TBC1D31 LMAN1 CEP20 AHI1 OSCP1 NUP35 ACTR1A PSMD2 TOPORS IFT54 TXNDC9 POC5 HTT ENDOU TEKT4 CFAP61 RAB3IP ADCY3 BBS5 FBF1 BBS12 GPR161 TEKT5 PKD1 CLDN2 EBNA1BP2 TRAPPC3 ERICH3 MORN5 DPCD CAD DRC7 BBOF1 CFAP91 PRKN TTC21B BBS10 RPL10A RIIAD1 SPATA6 RSPH1 LRRC34 SLC12A8 PIGK SMO RTTN CPAP MAD2L1 EXOC3 SLC25A10 TMEM231 CNOT3 SLC27A2 DISC1 ACAT1 BARD1 CFAP418 RPL35 ERGIC1 CROCC SUFU ANPEP PYCR3 SDCCAG8 QRSL1 RUVBL2 TUBA1A ASNS PIBF1 CEP78 LAP3 AQP5 TRAPPC9 HPD HSP90B1 WDR1 U2SURP PHYHD1 EPHX1 HACD3 STPG2 DRD1 TUBE1 RSPH9 KIF2A RAB23 MYO6 TMEM67 DNAAF2 DNAH2 EMC3 CSE1L DYNC2H1 CFAP69 DNAAF4 SPEF2 DYNC2LI1 CFAP43 DCXR CFAP52 RAB17 SNRNP200 EXOC5 FOXJ1 POLR3B FTSJ3 SYNE1 DYNC1H1 TTLL9 NUP214 CFAP263 TACC2 PNPLA4 LRRK1 RER1 NUTF2 MITD1 CFAP299 WDR19 AK8 CCDC61 SPEF1 CPLANE1 SCLT1 C7orf57 SPAG16 WHRN ASPH CHD7 NASP BBS1 ODF2 FAM161A MAPK15 CFAP77 IFT46 IFT25 GMPPB DRD2 BBS9 NPHP3 UBA52 PKD1L1 VCL ARL13B CEP97 PARD6A GOLGA5 TUBGCP4 RILPL1 TCTN2 UGP2 PPIL6 RPS14 KIF23 CDH23 ATXN10 VAPB CLGN NRXN1 DRC1 MPC2 CYP4B1 TUBGCP6 TTLL6 CCDC40 MECR RFC4 CEP135 TOGARAM1 SGPL1 ODAD4 SEPTIN2 WDR3 GOLGA2 NEK2 SLC12A2 TMEM43 TUBA4A ERP44 AK2 TRIP11 MORN3 DNAI2 RACK1 KPNB1 ATP5F1A GLI2 KIF27 WDR35 RSPH14 CNRIP1 CRYL1 HSPD1 MOGS MKS1 KIF17 CCDC180 EEF2 DNAAF1 RANGAP1 FUZ SMC3 GARS1 LPP EXOC6B CFAP119 KIFAP3 OCRL TNPO1 C2CD3 IFT22 DYDC1 SLC75A1 SAXO6 EIF2S1 CCT3 RPGRIP1L ACADSB CEP290 TULP1 CUL1 YWHAE DNAAF6 RANBP1 SLC47A2 HTR6 PLK1 ENKUR LRGUK CD36 IFT172 RRAS PCDH15 ARL6 HADHA SNAP25 BIRC5 MNS1 TMEM17 CP ADH5 PTCH1 IQCB1 IFT74 ALDH1A1 RTN4 NHERF1 DYNLT1 MYO15A MACROH2A1 MAPKAPK5 ALCAM GLG1 IFT38 GOSR2 MYO7A DNAAF11 PRIM2 ENKD1 GLUL FLNA TSPAN8 CCT2 MAPRE1 PPP4R4 ATR MAL USH2A PKHD1 TRIT1 KIF3B CEP164 IFT56 VHL DCDC2 FMO5 CES1 IFT20 ATP6V0D1 LRRC20 SELENBP1 NAPG PCM1 TM9SF3 CD55 PARG AK7 XPNPEP3 SMPD2 DRC9 PCARE DYNLT2B PKD2 DRC12 EXOC6 ANKRD42 GLI1 SNX10 HSPA9 PDE4B NME8 NUP62 CCP110 RPGRIP1 TPPP2 KARS1 HSPA8 TUBA1C SKP1 TTC12 GSN TTBK2 USP21 CABCOCO1 NEK4 DARS1 POR TULP3 VPS35 PRSS16 APMAP BBS2 CCDC63 TTF2 CRB3 NDUFA10 DRC4 ABCA13 CEP131 CCDC181 CFAP20 HYDIN DNAJC12 CTNND1 DNAH6 DPYSL2 PTGES3 RAB11FIP3 KRI1 P4HB MYCBP CAPSL ELAPOR1 PRDX3 EXOC4 NME7 DRD5 CUL2 CPD WDR48 DCTN1 CNOT1 NME5 MCHR1 PTPRQ CEP72 TTC29 CFAP161 CDK11A RILPL2 CSNK2A1 PSKH1 CIMAP1A TBX1 CDK20 RAB21 EVC SELENOT CLRN1 LZTFL1 SPATA17 ASAP1 LCLAT1 GSTP1 LRRC59 NUP98 BKGD ASRGL1 IFT88 PHB1 SPATC1 NUF2 PSMD1 HADH NEK1 AK5 GCDH CFAP410 RRP12 CTNNB1 DNAAF3 B9D1 TUBB4B ARIH2 PAXIP1 SCYL1 IFT57 ASPM SEPTIN7 DNAI4 TEX9 LCA5 PGD GSK3B GPD2 EFCAB10 ZNF423 IFT80 INVS NUDC

Column: dmm-17-052000-TableS1.xlsx-v7-static-SysCilia-v1_Gene_Name
Genes (708): AQP5 PSMD2 DNAI2 ACAT1 USP19 CTNND1 GOLGA5 AMT AK8 ASPM LRRC23 KRI1 SSNA1 OCRL CEP41 UBA52 CRYL1 TXNDC9 SPEF1 CPAP MYO6 ODAD3 PRKN PSKH1 ARL13B TCTN3 RILPL2 OSCP1 GLI3 CTNNB1 CNGA2 CFAP74 RPGRIP1 FAM161A TCTN2 BBS10 SMO IFT52 EVC2 ULK4 PPP1CA CFAP58 MITD1 TEKT4 BBS12 RPL12 CCDC61 UGP2 TRAPPC9 CCDC181 UGDH CAPSL IQCB1 FEZ1 KIF11 ATP6V0D1 CFAP96 SPATA4 XPO1 SSTR3 PRSS16 USP14 IFT27 CCT2 ORC2 ANXA11 TOPORS RACK1 BBS1 ACTR1A AK1 PPM1L LRRC34 NASP BKGD RPGRIP1L GPD2 CEP63 TSFM EXOC4 VAPB DRC9 WDR48 CEP164 USH1G TTLL3 SLC75A1 CEP104 FAHD1 G6PD BIRC5 ABCG2 STPG2 SYNE1 TTC8 DPYSL2 MMAB CHD7 RAN CEP250 CRYAB DRD5 SEC22B MCHR1 CEP83 HNF1B ENDOU CLGN CIMAP1A TMT1A CEP290 CFAP20 RABL2B GMPPB DRC4 NUP85 CD36 NME8 DNAAF5 AK5 IFT56 KIF7 NUP107 LRRK1 TEKT2 AHI1 STIL RPL35 CHD5 ATP5F1A QRSL1 SGPL1 FBF1 TCTN1 PLK1 RP2 TMEM216 TRIP11 CCDC18 ECPAS TEX9 STK36 ARL3 GSN RUVBL2 TUBA4A LZTFL1 IFT122 EEF1B2 TTLL9 SLC27A2 PACRG DNALI1 RABL2A RFC4 CNGB1 DYNLT2B IFT81 KIF3C PSMC2 WHRN LRGUK MORN5 KIF24 ROPN1L CCDC28B NAPG TRANK1 HYDIN GPR161 RPL10A CBS TRAPPC10 WDR19 SLC25A3 C7orf57 MAD2L1 SUFU TTBK2 KIFAP3 CDK11A PIGK VDAC3 FTSJ3 RAB21 CES1 IFT80 GCDH DYNLT1 NUDC KIF9 CD55 IFT38 GNB1L TMEM237 ATR EXOC6B PNPLA4 POR CCDC40 TUBB2A SRSF7 HYLS1 ACADSB ERP44 TEKT1 CDK1 CC2D2A BBS2 TTC12 XPNPEP3 B9D2 IFT25 SNRNP200 RAB17 ERGIC1 NT5C2 CFAP418 RSPH4A LIN54 CABCOCO1 TTF2 ATP6V1B1 DRC2 CFAP52 MECR RP1 ADH5 IFT57 NUP93 CCDC180 SLC25A10 CLRN1 B9D1 MYCBP SLC47A2 CCDC39 SPTAN1 IQUB HAP1 NINL TUBB4B TUBGCP2 MRPL4 C1orf53 SPMIP6 EFHB SMC3 TMEM67 WDR1 PTPDC1 OFD1 WDR35 NIN LMAN1 HTR6 CKAP5 AFG3L2 PGD CDC5L KIF19 CAD ALMS1 NPHP4 DNAL1 RTTN TUBE1 CFAP100 SCCPDH HSP90B1 RANGAP1 P4HB TUBGCP4 CYP2F1 TUBB3 CCDC63 NUF2 ATP2A3 STOML3 LAP3 CFAP410 CEP20 ERICH5 ASNS CFAP161 MYO15A MNS1 PDIA3 CNRIP1 NUP37 DYNC2I1 DNAAF3 ANKRD42 RAB18 PARG PROM1 NEK4 PPP1CC DRC7 GLI1 BBS5 ATG12 SPAG16 TUBGCP3 CPLANE1 LRRC72 CFAP45 PCDH15 DNAAF6 IFT88 SEPTIN7 PLCE1 PAM EPHX1 IFT172 TRIM32 DRC1 TULP1 TMX2 RRP12 PRDX3 KIF17 TXNL1 STIP1 NUP35 CROCC ZMYND12 MAPKAPK5 POC5 HACD3 CCT3 TUBA1C NDUFS1 SPATC1 TF ARL6 KIF2A ASPH ACADM MED29 KIF23 CFAP263 DRC3 TULP3 DRD1 NGFR DNAH2 TBX1 CEP78 FOXP1 SPATA6 DARS1 GLI2 TTK PKD1L1 AK7 DNAAF4 DNAAF2 MORN3 TMEM231 PTPRQ PTGES3 VHL TTC21B TTC29 IFT140 PDE6D IFT43 CSNK2A1 RANBP1 DNAH1 DPH2 MYEF2 ODAD1 TBC1D30 SPEF2 CLDN2 DVL1 CFAP61 FAAH DRD2 NPHP1 DNAH6 RAB1B CCDC146 ANK3 MCRS1 ENKUR CCT5 CFAP126 HSD17B4 KARS1 C2CD3 BARD1 EVC HADH LPP UBC ACOT9 TMEM17 RUSF1 SASS6 COMTD1 SPATA7 SPTBN5 CYB5D1 CFAP251 INTU PRIM2 MYO7A ERICH3 NOTO AK2 ALCAM USH1C DYNC1H1 CCP110 HTT SYNE2 PDHB NME7 PDE4B PHB1 DNAAF11 IFT20 DNAH11 SDCCAG8 GPX4 DYDC2 SEC63 TTLL6 VPS35 GSK3B RSPH14 KATNAL2 NEK1 RPS7 HSP90AA1 LCP1 NDUFA10 DISC1 MLEC CDK20 NOTCH4 BBS7 HSD17B12 CLPX TMEM177 TPPP2 DNAH5 RFX3 SPTLC1 CAPZB RAB11FIP3 PAXIP1 DYDC1 ORC1 CEP135 CNOT3 ODF2 RSPH1 CFAP119 CFAP69 CFAP206 LCA5 PYCR3 POLR3B PARD3 HPD SELENBP1 CDH23 HSPA8 SNX10 DPCD FMO5 SCLT1 FUZ CUL2 NRXN1 PPIL6 GUK1 TBCE LZIC RRAS CFAP77 DRC5 FOXJ1 PPP4C SPAG6 ELAPOR1 PHYHD1 GNAL STK38L UBA1 IQCH SCYL1 TUBA1A CFAP299 STX3 POC1A CBY1 PPP4R4 CRB3 ZNF423 RPGR ANLN RPL27 VMO1 ADCY3 PKD1 EMC3 RSPH3 TEKT3 WDPCP CFAP44 IFT22 CYP4B1 NUTF2 EXOC6 PNKP BPIFA1 RAB8A DCXR KPNB1 NPHP3 CFAP57 TEKT5 PDZD7 LCLAT1 RSPH9 DNAI7 TRIT1 TBC1D7 BBS9 MAPRE1 DPY30 PTCH1 RACGAP1 RER1 RPS14 LRRC59 ASAP1 TCF4 RTN4 MAL SPAG17 MKKS CFAP91 NDC80 CLIC6 TSPAN8 ODAD2 DNAI1 ABCA13 DBT PPP1R9A TOGARAM1 FLNA HSPA5 RPS9 UQCRFS1 ATXN10 POMK MPC2 VCL EEF2 DMAC2L SLC12A2 CPD CUL1 PCARE IFT46 PIBF1 SHH GSTP1 NEK8 RAB23 PKD2 HSPA9 MAPK15 KIF3A TBC1D31 ECHS1 TMED7 UQCRC2 CFAP70 TSC1 MLF1 MORN2 EBNA1BP2 TUBB2B NHERF1 PKHD1 FAM81B EXOC5 CTSZ LRP2 CEP97 RPS19 ARIH2 PARP2 U2SURP MOGS TMEM43 PARD6A RILPL1 TM9SF3 SLCO4C1 SNAP25 ASRGL1 ADGRV1 SUSD2 BLOC1S2 EXOC3 PSMD1 IFT70A CEP72 GLIS2 GLUL WDR3 GOSR2 KIF27 RAB3IP IMMT ALDH1A1 EIF2S1 JADE1 CHD4 SLC12A8 GLG1 MACROH2A1 DNAAF1 DYNC2LI1 APMAP DCTN1 INVS SAXO6 SLC2A13 HADHA CSE1L TUBGCP6 USH2A RUVBL1 SUCLG1 DYNC2H1 NME5 NEK2 RARS1 DNAJC12 NUP214 TACC2 CP DRC11 TMEM138 NUP62 DRC8 INPP5E ZFP36L1 CCDC68 CNOT1 IFT54 PSMA6 PAFAH1B1 CFAP47 SKP1 DCDC2 ETFA SPATA17 HSPD1 YWHAE NUP98 DRC12 CFAP65 LRRC20 USP21 TNPO1 MAK DNAH10 RAB11A MKS1 MED31 BBOF1 TRAPPC3 EFHC1 GOLGA2 RIIAD1 ENKD1 ARF4 EFCAB10 ANPEP DNAI3 CISD3 SPA17 SMPD2 CFAP43 DLEC1 DNAI4 CEP89 DNAAF19 PCM1 TUBGCP5 GGT7 KIF3B IFT74 RPS13 CNGA4 CRNKL1 BBS4

Column: dmm-17-052000-TableS1.xlsx-v7-static-Reiter_Leroux_Gene_name
Genes (417): PLK4 CEP120 RSPH3 SMO LRRC49 TEKT2 MARK4 SASS6 NINL ARL3 KIF3C TBX3 ODAD4 PEBP1 DNAH9 IFT57 NME5 NPHP1 CFAP161 RAB3IP POC1B ADCY3 SNX10 NEK4 CEP152 IFT27 TPRA1 MNS1 SPAG6 RAB8A SPAG16 ANKS3 SPA17 ODAD3 SPAG17 TUBB3 SAXO6 PRKAR2B SUFU PPP2R1A TCTN2 FOXJ1 KIZ DNALI1 CNGA2 KIF19 TUBA1A DYNC2I1 NME8 CCDC40 TBC1D32 PIK3R4 SPAG1 TOPORS RFX2 PTCH1 TTC17 LCA5 STIL EVC CEP131 TMEM67 NPHP3 GPBAR1 GPR161 TBC1D31 SNAP25 PROSER3 TMEM237 EFCAB7 CTTN ROPN1L DNAH1 ALMS1 DNAAF19 CPLANE2 SLC4A1 ODAD2 RPGRIP1 IFT140 DCTN1 PACRG PTK7 EFHC2 TUBB CEP290 C2CD3 CDK5RAP2 CDKL5 CFAP100 CIMAP3 BBS7 DNAH11 RP2 GLIS2 NPHP4 WNK1 KIF7 DYNLT1 TRIM32 CCDC14 CFAP54 KIF24 UNC119 DNAAF4 CEP41 CRB3 DNAAF6 RSPH14 ZMYND10 DNAAF5 PKD1L1 CCP110 EXOC4 HTT ATXN10 TTC21B KIF3A TMEM17 CFAP52 GLI1 KIAA1217 SAXO1 TRIP11 JADE1 CCNO CEP135 KIF17 BBIP1 IFT54 DPCD DYNC2LI1 ADCY6 SPATA7 CFAP53 IFT80 DCDC2 MORN3 TCTN3 IFT70A DNAH5 INPP5E GSK3A CNGA1 MYB DNAH10 MKKS TTC29 NIN GNAI3 MCRS1 CEP164 ARL2BP CEP104 LUZP1 RAB23 SCLT1 CCDC66 GDI2 RPGR WNK4 PKD2L1 PKD1 RAB28 KIF27 PAFAH1B1 CEP192 DNAAF3 CNTROB IFT22 MST1 DDX59 IFT81 ASAP1 BBS5 USP33 NME7 BBS12 TMEM80 EFHC1 FAM161A NOTO PDE6D DRC9 CPAP TUBE1 GLI2 XPNPEP3 IFT74 POC5 RAB17 TUBA4A TTC8 HNF1B SLC47A2 CEP76 CEP72 CEP43 GNAS TTLL5 PLK1 KIF2A TULP1 SEPTIN7 RAB11A CNTRL ARF4 TMEM107 B9D1 STK36 MOK NEK1 AK7 TUBB2A EVC2 RAB11FIP3 BBS4 NEK2 CCDC28B SPEF2 CBY1 TTLL6 CSPP1 CEP350 STK3 KIF3B FIGNL1 CCDC88A TEKT3 TTLL9 CRX DNAAF1 RILPL2 RSPH1 NUBP2 OFD1 OCRL ORC1 CCDC63 DRC2 CEP128 TMEM216 RP1 CETN2 SPEF1 FUZ AKAP9 CEP78 BBS2 RTTN TULP3 GALNT11 KATNIP ODF2 IQCB1 CCDC112 ULK4 STX3 IFT25 IFT46 ZIC2 PPP2CA AHI1 STK39 SDCCAG8 CETN1 DNAI2 MAK SSTR3 DNAJB13 CNGA4 CFAP61 HYDIN CEP170 DRC1 CEP162 DNAAF2 DVL1 KIFAP3 INPP5B CCDC13 NUBP1 CCDC18 DISC1 NEK8 TEKT4 OSR1 GLI3 STOML3 CEP20 CATIP IFT38 FBF1 ARL13B RSPH9 SAV1 SSX2IP TUBGCP6 IFT172 MLF1 RPGRIP1L WDR62 CCDC39 KIAA0753 MAPRE1 CEP250 POMGNT1 IFT122 DNAH6 DZIP1 CFAP58 IFT43 STK38L B9D2 WDR19 BBS10 CEP89 VHL TTC21A IQUB DYNLT2B HYLS1 KIAA0586 TUB MCHR1 DRC3 WDPCP PRKACB TEKT1 MXI1 TAPT1 CROCC ARL2 ANKRD26 IFT20 CFAP57 TUBA1C CEP83 ARL6 MKS1 SSNA1 CSNK1D CILK1 DYNC2I2 PKD2 IQCE CCDC22 SPICE1 CETN3 PCM1 DNAH2 GNAI2 LZTFL1 BBS1 RFX3 CC2D2A TMEM231 BBS9 ODAD1 INTU RSPH4A DNAAF11 DNAI4 MAL CCNQ FLCN DRC4 TTBK2 TEKT5 DYNC2H1 PRKAR2A TTLL3 IFT56 CEP97 PTPDC1 PRKACA ANKS6 CFAP36 ZNF423 CEP63 NEK9 DNAL1 IFT52 TCTN1 DNAI1 RAB11B TEX9 RP1L1 PRKAR1A TMEM138 POC1A INVS CENPF SAXO4 CNGB1 PCNT PIBF1 TBC1D7 RILPL1 RAB29 CEP19 ANO2 HTR6 USP9X ROPN1 CFAP126 PKHD1 DNAL4 PARD3 WRAP73 IFT88 AURKA CFAP20 MCIDAS TUBB2B WDR35 SYNE2

Column: dmm-17-052000-TableS1.xlsx-v7-static-Reiter_Leroux_Human_ENSEMBL_ID
Genes (422): KIAA0586 RSPH3 RFX3 SPAG17 CFAP61 CCDC112 IFT56 TBC1D32 KIF3B TTC21A PKD1L1 IFT22 CNGA1 TRIM32 ARL2BP ANO2 CROCC TOPORS PEBP1 NPHP4 TCTN3 IFT54 SNX10 GLI2 IFT20 HYDIN CEP152 TUBE1 CSPP1 PLK4 PRKAR1A KIF3C TBX3 DNAI1 DISC1 OFD1 CCP110 SEPTIN2 WNK1 DNAAF5 PRKACA ARF4 TMEM107 CNTROB IQUB IFT52 CCDC88A TUBA1A SASS6 STOML3 USP9X NEK9 NUBP2 TRIP11 CFAP100 ROPN1 RPGRIP1L CSTPP1 MORN3 DNAJB13 TMEM67 ROPN1L TTLL5 NME7 CFAP57 CFAP36 KIF17 DVL1 DYNC2I1 CNGA4 CCDC40 DNAAF11 CFAP298-TCP10L WDR19 DNAH1 DNAAF3 BBS1 ADCY3 SPEF2 CEP63 ASAP1 ODAD3 POMGNT1 ARL3 AHI1 LRRC49 WDR62 PRKACB SEPTIN7 TCTN2 IFT88 STX3 CENPF CEP76 DCTN1 EFHC2 IFT70A SUFU TUBA1C TMEM17 OSR1 NPHP3 EFHC1 JADE1 CEP78 FLCN CCDC66 ZNF423 DRC2 TBC1D31 ARL2 PRKAR2A RAB11A NEK8 TMEM237 PACRG CFAP54 CATIP TTLL6 RFX2 CEP97 SYNE2 KIF27 LCA5 NPHP1 FIGNL1 EVC CCNO CABCOCO1 CCDC63 CEP72 KIF7 CCNQ PAFAH1B1 HNF1B MOK BBS7 HYLS1 MARK4 ODAD4 POC1A PTK7 ATXN10 TUBA4A TUBB2B BBS10 CFAP20 MAK CCDC18 CPLANE1 NIN TEKT3 NME8 CEP170 TTLL9 POC5 CEP250 FOXJ1 TTC29 CEP41 DZIP1 DRC9 CFAP53 CEP290 CPLANE2 PCM1 TEKT1 RSPH1 CSNK1D WNK4 INTU DRC1 CEP131 GDI2 ARL6 CNTRL RSPH9 BBS2 CDK5RAP2 MAPRE1 CNGA2 KIAA0753 CETN2 MST1 STK39 HTT TTC8 CBY1 IFT140 TEKT4 IFT74 CFAP126 TUB SSX2IP DNAH11 RPGR GNAI3 SSNA1 FBF1 SPAG1 CNGB1 CEP164 CEP120 TMEM216 IFT25 IFT172 CPAP CETN3 DNAH10 KIF19 DNAH6 GLIS2 DRC3 BBIP1 RILPL1 ODAD1 AK7 CEP135 CFAP161 CEP128 CEP162 ZMYND10 CRB3 SAXO1 TEX9 NEK4 DNAI4 NUBP1 RPGRIP1 IQCB1 TMEM80 CETN1 CRX PKD2L1 MKKS POC1B DNAL1 ANKRD26 IFT57 ULK4 ORC1 STK3 NEK2 GPR161 MAL CFAP58 RSPH14 RAB28 TEKT2 NINL WDPCP IFT81 IFT122 SDCCAG8 TMEM231 MCHR1 DPCD SSTR3 SPEF1 AKAP9 DYNC2I2 DNALI1 RAB3IP KIZ BBS9 DNAAF4 DYNLT1 SAXO6 USP33 PROSER3 KATNIP C2CD3 CEP83 CCDC22 CEP350 TPRA1 CEP43 RP1 WRAP73 BBS12 SAXO4 DYNLT2B CEP89 B9D2 STK38L IFT27 IFT70B MCIDAS GNAS TULP3 RP2 CILK1 ODF2 MCRS1 TUBGCP6 INVS MXI1 EVC2 PKHD1 RSPH4A CFAP410 MNS1 MYB CTTN RAB17 HTR6 CFAP418 OCRL LZTFL1 KIF24 IQCE DNAAF2 GLI3 CEP104 FAM161A SPICE1 STIL GSK3A NEK1 NOTO PTPDC1 PRKAR2B PIBF1 PTCH1 DNAI2 DNAL4 TMEM138 KIF3A CCDC28B MKS1 PKD2 IFT43 DNAH9 LUZP1 KIF2A DDX59 ALMS1 PKD1 FUZ BBS5 SPAG16 DNAH2 CDKL5 CC2D2A AURKA DNAH5 INPP5E SMO DYNC2H1 DRC4 KIAA1217 RAB8A BBS4 PPP2CA TTC17 CEP19 TAPT1 SPAG6 TTC21B ODAD2 GPBAR1 TTBK2 DCDC2 NME5 DNAAF19 RAB11B MLF1 TTLL3 RILPL2 PCARE EXOC4 TULP1 STK36 ADCY6 CCDC14 SAV1 TUBB3 CFAP52 PPP2R1A GALNT11 CCDC13 EFCAB7 PARD3 ANKS3 SLC4A1 SLC47A2 RP1L1 TEKT5 CEP192 UNC119 IFT38 PLK1 GNAI2 SPATA7 B9D1 TUBB XPNPEP3 SPA17 TCTN1 VHL INPP5B DYNC2LI1 ANKS6 SNAP25 TUBB2A PDE6D RAB11FIP3 RAB29 ARL13B IFT46 IFT80 GLI1 DNAAF1 RTTN CIMAP3 WDR35 RAB23 CEP20 SCLT1 PCNT ZIC2 KIFAP3
